Paper: PMC10662952
Source: Rummagene, which extracts columns of genes from supplementary tables. Genes are given as human symbols even where the study used another organism, and not in the table's order.

Column: elife-87772-fig6-data2.xlsx-35_SC_4-motif_name
Caption: See also Figure 6—figure supplement 1, Figure 6—source data 1, **Figure 6—source data 2**  Differentially accessible transcription factor motifs for each cluster in the integrated dataset
Genes (61): ARF4 BARX1 CDX2 CRHR2 EOMES GLI2 GLI3 HES5 HOXA10 HOXA13 HOXA9 HOXB13 HOXB9 HOXC10 HOXC11 HOXC12 HOXC13 HOXC9 HOXD10 HOXD11 HOXD12 HOXD13 HOXD9 ISL2 MSGN1 NFIC NKX2-5 NKX2-8 NR1H4 NR2F1 NUCB1 PBX2 POU3F2 POU3F4 RFX1 RFX2 RFX4 RFX5 RFX7 RUNX3 SOX10 SOX12 SOX13 SOX14 SOX15 SOX18 SOX2 SOX21 SOX4 SOX8 SOX9 TBX15 TBX2 TBX4 TFEB ZBTB7B ZBTB7C ZNF136 ZNF140 ZNF410 ZNF684

Column: elife-87772-fig4-data1.xlsx-3_HB13hpf_neural_r2-motif_name
Caption: out a de novo search for over-represented transcription factor (TF) binding motifs (Figure 4, **Figure 4—source data 1**)  Differentially accessible transcription factor motifs for each cluster at each time point
Genes (22): ESR2 ETV4 MEIS1 MEIS3 PBX3 PKNOX1 PRDM1 SOX10 SOX12 SOX13 SOX14 SOX15 SOX18 SOX4 SPI1 SPIB SRF TBX19 TEAD1 TEAD2 TEAD3 TEAD4

Column: elife-87772-fig4-data1.xlsx-7_HB13hpf_neural_r5-motif_name
Genes (52): ABI3 ADGRL1 EGR1 EGR2 EGR3 EGR4 ELF1 ETV4 FOSL2 GCM2 GLI2 GLI3 GLIS1 HIC2 HSF2 IRF7 KLF10 KLF11 KLF14 KLF16 KLF17 KLF4 KLF6 MAF MAFA MAFF MAFG MAFK NFATC1 NFATC3 NFE2L1 NR4A2 NRL POU2F1 POU2F2 POU2F3 POU3F2 POU5F1 POU5F1B SP2 SP3 SP8 SP9 SPIB SRF ST3GAL4 TCF7L1 THAP1 VPS4B ZKSCAN1 ZNF143 ZNF75D
